Gene lists read by software from the paper's tables and supplementary files (Rummagene). Names were converted to human gene symbols, whatever the organism studied; row order is not kept.

Genes (24): HDAC4, RELA, ESR2, ETS1, ESR1, TP53, TNFAIP3, NFKB1, FOXO1, PITX2, IRF1, WT1, VDR, CREB1, AR, BRCA1, JUN, SMAD3, HDAC3, STAT1, MYC, IRF3, MEN1, RUNX3
Column: 7694239.f3.docx-0-TF
Caption: Supplementary Table 3: other transcription factors that share targets with PITX1  Click here for additional data file

Genes (16): IRF7, RUNX1, TERT, NKX3-1, TRIB2, FSHB, DUX4, GNRH1, RUNX2, PRL, JUN, HES1, LHB, TBX4, IRF2, IFNA1
Column: 7694239.f2.docx-0-Target
Caption: Supplementary Table 2: transcription factor PITX1 and its target genes  Click here for additional data file

Paper: PMC8633854
